Paper: PMC8592943 (part 1 of 2)
Source: Rummagene, which extracts columns of genes from supplementary tables. Genes are given as human symbols even where the study used another organism, and not in the table's order.

Column: fmolb-08-704910.nxml--Gene
Caption: was constructed (the 46 genes included in the smoking-related prognostic model are outlined in **Table 1**)  The regression coefficient of 46 genes in the 46-gene prognostic modelHSF1AC022382.1MYOCDUSP4AC113346.1NOP58AP000487.1SCRG1LRP4−AS1LINC00539ZCWPW1KRT79AC021016.2TTBK1RUNDC3BAC127521.1TYRO3COL17A1KRT82NOS1MFHAS1AC015908.3VAX1
Genes (21): TUBD1, CRYZ, GABRA3, CXCL8, ANGPT2, CCDC88C, CHST5, CRB3, MARK2, KRT77, MYL2, BCR, STARD4, CYTL1, ZNF44, SLCO1B1, C10orf90, PDK2, ZNF684, SRP68, KBTBD2

Column: fmolb-08-704910.nxml--Gene_1
Genes (15): KRT79, RUNDC3B, COL17A1, SCRG1, KRT82, TYRO3, HSF1, VAX1, NOP58, TTBK1, MYOCD, MFHAS1, USP4, NOS1, ZCWPW1

Column: DataSheet2.XLSX-Sheet2_DEmRNAs_DElncRNAs-Intersection
Caption: Click here for additional data file
Genes (1935): RNF5, RAB11FIP2, ACTL6A, ARHGEF4, TGFBI, MANEAL, CHDH, TMF1, IHH, TEX264, MYO5A, MMP12, RBM4, KLHL14, NPIPB9, CAB39L, PGBDF, BEND7, HNF4A, PGAP1, NME6, KREMEN2, ZNF747, MRGBP, ALOX5, CEP55, SNW1, LGALS2, PAICS, TTL, ADM, TENM2, PARD3, TMEM154, CCL24, MYO18B, RNF217, HSPB3, PTPN18, LARGE2, TGM4, BTBD10, AMOT, SERTAD2, CYP4A22, CCNB3, CSAG1, ZAN, IQGAP2, NRXN2, SPATA6, SLC27A1, ZNF83, PPP4R1, FAM168B, PPIC, ZNF433, C1orf210, SHISA9, YPEL2, B3GNT5, ARPC5L, CDR2, ACKR3, CNTN4, SOD3, METAP2, CAPN6, ABHD11, CCL15, TMEM74, NPM3, NAA15, PPM1G, ALDH6A1, TMEM192, TMEFF1, TMEM42, IQANK1, ADK, IL1RAP, RALA, MGAT4B, ARHGEF9, TJP3, POLE3, DDO, DST, ALPK1, SLC38A5, CHCHD4, DLL1, CEP85, BPIFC, RAB3IP, DNAJC2, EDDM13, PGRMC2, JAG2, ATG101, TSTD3P, SERPINB13, DIP2B, OTX1, RAD23B, PKP1, SIAH2, GART, CKAP4, TTLL6, NPC1, UQCC5, YPEL3, POPDC3, KRT6B, CBARP, IGF2BP3, HAT1, DENND1C, MXD4, RAB17, PHYKPL, ZCCHC18, RPS17, NBR1, ANGPT2, SESN1, SMPD1, IMPG1, PARP4, MMEL1, MTMR14, TMX4, ARID3A, ACVR1C, COPRS, ODC1, SLC28A2, RNLS, HDGF, PARD3B, DYNLT3, AGPAT3, AHRR, P2RY1, PRRX2, RAPGEF2, TAF5, KLK10, RPE65, MYRFL, TUBD1, MCMBP, PUDP, CPT1C, SMOX, SHOX2, KIRREL1, ANKRD42, FOSL1, FPGT-TNNI3K, TRIM8, SEMA5A, DSCAM, TUFT1, RAC3, UBR5, MIX23, TMEM205, MAP3K3, ACAP2, ZNF740, BAIAP2, LIX1L, JAZF1, ZNF280A, PROM1, PPOX, MAST3, HMGCL, AKR1A1, TSGA10, SLC44A2, PYROXD2, DSP, EDC3, SMAD9, LMO2, RAMAC, NDRG4, ODF2, B3GALNT2, ANKS1B, IKBKG, METTL8, BIRC5, MYC, MVD, ZBTB35, SUCLG2, ELMOD2, PHYH, FBXL18, ZNF816, GALNT2, DKC1, TNC, SYTL2, RPL14, ZBTB11, PSMG3, TTPAL, PCSK4, ZFP64, BCL11A, SERPINB12, CDK6, LRGUK, SLC25A4, LCA5L, SLC6A20, SLC7A8, NAV1, KCTD15, WDR75, NGLY1, DUSP11, RPS27L, LGALS7B, STRAP, AMMECR1L, RPL29, CYB5R2, CTNND1, BBS9, SREBF2, BCR, AAMDC, TBC1D23, TRIM28, COL12A1, ADD1, MSRA, TEX9, MAP1LC3B, GJA1, MITF, MELTF, FLOT2, ABHD14A, GSTP1, RASEF, NFIB, NDUFAF3, CAPN5, IVD, LRRC8A, MAGEA12, IFNAR1, IGSF5, FAM149A, LVRN, ZNF750, CFAP69, TESC, SLC37A1, WDR93, KIF12, STARD5, NIFK, PDHB, SLC26A7, EIF3B, DENND6B, KHNYN, ATP1B3, TTC39A, MAP1S, TFIP11, AVEN, MKRN2, TM4SF18, FRMD3, CRB3, TOB1, ZNF555, ARPC4, CKAP2L, HINT2, TEX101, GLP2R, SOX21, XPO1, TSPAN5, DNAJB1, CLTCL1, COMMD9, CKLF, MTARC2, TULP1, COL2A1, ZNF487, ZNF442, YES1, IRF6, PRR9, GCLC, SLC10A6, EFHD1, PDPN, NEK8, TRANK1, ADA, SEH1L, SLC25A38, HAAO, MTFR2, KRT79, RELT, STEAP1B, CCDC198, CHKA, C6orf15, ATP2A2, HESX1, FZD6, PPP2R2C, EN1, RUBCN, APCDD1L, CCDC86, NRDC, B3GAT1, FUT1, SPRR2A, AP2A2, CRYBA2, ETV3, WDR35, PLLP, ABCD3, ZBED3, IFTAP, ACBD5, CRAT, FST, CRACR2B, ID2, BAZ2A, TRIM72, MED27, PLA2G3, USP4, FOXK1, GAST, PPP1R14C, ZNF717, MSL2, ASPA, MFN1, AQP2, PARD6G, CLDN3, MYOCD, MAGEA3, MAT2B, LHX8, CAGE1, PAX9, ZNF684, ANP32B, HAS3, CORO1C, SH3BGR, PHF11, DAO, GNG4, NOL11, CRYZL1, IFT38, BAG3, TMTC3, IL4, NDRG1, CYB561D2, ZSWIM7, MMP10, RAD51AP1, FOXP2, STAR, TREH, GMIP, IGFBP7, ZNF100, TMPRSS11F, KCNK5, DOLPP1, SMIM45, NECTIN1, SACK1A, HMGA2, DDX21, TMEM252, CFAP70, AIMP2, SETDB2, PTGES3L, ZNF540, COL6A1, ZNF19, PRKAG3, MAFG, FIRRM, NKRF, CCT6A, TMT1A, HCAR3, LIPC, TIGD6, MOCS2, C10orf90, PITX2, IL1B, FCF1, TEX46, METTL27, FUZ, DNAI7, CYP26B1, YKT6, MYL2, TNFRSF18, MYRIP, GGH, CHAC2, NKX1-2, MAPK9, ACBD4, TMPRSS11D, VSNL1, TERB1, ABCA12, RPTN, ZNF585B, C2orf15, NCAPD2, CRKL, PAK6, TFAP2C, CLU, COG1, ACSF2, SELENOI, ADIPOR2, CLCN4, MAP4K4, SLC25A26, EXOC6B, BCL2L2, CENPP, PAFAH2, UNC93B1, KBTBD2, RAN, WDR19, TRIP13, LRRC75A, PDCD11, SPATA6L, AP2M1, B3GNT4, GPR55, AKR1B15, R3HDM1, PGF, CEP76, B9D2, STK35, KDM5B, LRFN4, AMTN, ENTPD7, HNRNPA3, TMEM158, ZNF365, HNF4G, MMP1, SLC13A5, CYP21A2, PREP, IRX4, RPL7, ARID3B, FXR1, EFS, IFT88, TNNT1, CKS1B, ANXA11, PRRC2B, TOX3, RAB36, CD177, PANX1, PRKDC, CSTA, ARHGAP6, MRPL47, GNPTG, XPOT, IFT172, TWIST1, JARID2, SPRR3, ZC3H12B, KIAA1143, FN3K, NEK11, SRSF9, SERPINA4, PRPF19, HEMK2, PGPEP1, PES1, NOLC1, NOCT, CSE1L, SCRG1, SERPINB11, ECE2, TMPRSS3, ITM2B, HDAC4, TOMM40, TAPBP, KIAA0232, CLDND1, CLN5, BBS12, RUMY1, ARTN, NUDT12, GTF2IRD2, OXER1, IZUMO1, RIBC1, UBL4A, COL16A1, ZBTB20, SERPINB2, SP8, TMEM140, RNF225, DYNLRB1, NEK3, YBX1, DNAJC22, REEP5, TMEM217, TBC1D2, SHBG, COL4A6, TPD52L1, FAM221A, VAX1, MN1, TRAK2, CLDN23, FRMD6, PCYT1A, EIF3J, TPM4, CYP3A7, LRP12, NHLRC3, RBMS2, S100A7A, MARK1, IGF2BP2, DDX50, MB21D2, LRRC42, GGCT, ZNF770, TMEM82, ZCWPW2, BRMS1L, CYBA, QRFP, PGLYRP3, TNFAIP3, HJURP, CDKL3, ZNF396, RSPH1, GOLGA6L2, CALCOCO2, PTP4A2, NDUFA5, TLE2, SLC44A1, SORBS1, BHLHE41, SLCO1B3, NSDHL, SMARCE1, NECTIN4, LHX5, ZC3H8, KAT2B, SLC30A7, IMPDH1, CABP4, PSMC1, SCIN, N4BP2L2, LPAR3, BAZ1A, CCT2, CUTA, LY6G5C, TMPRSS11A, CDV3, PRELID3A, SAE1, AEBP2, CEP120, GFM1, MINDY4, GEMIN2, CPOX, CDPF1, FGF11, MT1X, LSS, CDK5RAP2, TTC21A, SLC25A53, FAM47E, AVPR1B, KCNQ5, FNDC3A, ACAA1, CSTB, OR7A5, GTF2IRD2B, RALGAPA2, HOXB5, WNT7B, CYSTM1, RBP1, HSF1, ZNF441, UBXN7, PGAM5, CDC45, CCDC88C, EIF4E3, MAP2K1, ERBB3, ACYP2, SULT4A1, SMPD4, ISG20L2, RAD21, MTBP, SEZ6L2, NRG1, PADI2, AGBL3, EPB41L4A, PLA2G4E, PSMB5, RAB38, HNRNPK, RPL39L, KPNA2, FOXK2, QSOX2, MAPK6, DENND2C, FAM220A, MGST3, SLC25A35, OTOP2, DHRS7B, EIF1AD, DHH, DIO1, STARD4, TMEM63A, PAQR8, GPRC5C, SLC1A1, METAP1, SIX2, CHN2, SKP2, SPTLC3, KLK11, SUOX, LRTOMT, COA3, NHSL1, WRNIP1, TBPL1, TP63, NOP58, NEK5, GPRC5D, DTWD2, PNCK, TWIST2, ASL, FUCA2, HTR7, RAB3D, TCP1, GLTP, IPPK, STX18, ADGRG3, FXYD2, CASP9, EPHA8, PPIF, KCMF1, HMGCS1, DNAJC4, NUDT13, NRXN1, EIF2S1, DSG3, GJA3, SH3GL2, HLA-C, FAM228B, RCOR2, NEURL1, DEFB4A, NOD2, SLC4A1AP, NAA60, DPM3, ZNF706, EIF4EBP1, SART1, EME1, GFI1B, DNASE1L3, ZNF320, KLKB1, ZNF444, PHF13, CFAP20DC, DDN, FUCA1, CYP4V2, CENPL, DVL3, SFMBT1, TENM3, PDE12, TMBIM6, GALNT16, HK1, SPATA13, PGAP3, CD163L1, CXXC5, MED10, SULT1C2, PTPRZ1, PRXL2B, MICAL1, EEF1D, SLC44A4, SPRR2E, OPN4, GBP6, MRAS, USP46, LIN9, DNAH17, FIP1L1, TGS1, CSAG3, BCKDHB, FAM151B, ZBTB18, FRMD5, GPR68, DHX9, EPHB3, LMBRD1, LAMB3, WDR5, NOL10, ABHD12, CASR, NFE2L2, RNASE4, ABCF1, ZIC4, PNPLA2, CARD18, NFKBIE, PLS1, GPR161, SDK2, MPC2, FBXL17, WDR43, GLRX3, EXT1, SLC2A1, GARIN1B, WNT5A, COG7, EMILIN3, TRAF7, CBFA2T3, CSNK1E, KRT6C, ARHGEF19, TFG, ACP6, HES7, TCTN2, CFAP91, DUSP9, ANKS4B, FLRT2, GPBAR1, RAB11FIP4, ANAPC5, OXNAD1, SERPINB6, RAP2B, SH3GL3, CIITA, UMAD1, MAD2L1, GRAMD2B, BCCIP, KCNH5, RBM14-RBM4, B4GALNT1, ZNF620, SMAD6, PCSK9, NOP2, INPP5D, LAMTOR5, MRPL54, MTSS1, DNAJB6, EFCAB13, HNF1B, SSRP1, DPP3, GPD1L, MNAT1, KRT76, SYNPO2L, FYTTD1, PGCKA1, RAB20, MIMS1, CDK9, CHST5, ZBED2, LMO1, SCP2, KLK13, ANKMY2, CCNG1, KRT6A, CXCL8, MYO1B, MPND, GLOD5, CRACDL, GHDC, NELL2, STBD1, GPR87, RAB7B, ALDH3A1, PPP1CC, PARD6A, GPR15, PSME4, MCF2L2, STX7, TMEM40, NUDT11, RAB10, CBR3, EIF5A2, NDUFA2, RAE1, OGFOD1, AKR7A2, ADPRM, CLASP1, PDZD4, ILDR2, ABCE1, ANG, EEF1AKMT1, KRT82, SLC25A25, TAF1A, METTL15, DCTN1, PSMA7, SLC6A15, ZC2HC1C, DLX6, KRT77, STRN3, POLR2M, NAE1, CLYBL, B4GALT7, ARHGEF40, UBB, FYCO1, PTHLH, ZMYND15, DYNLT1, KANK2, UQCC1, UBE2O, OTULIN, EFCAB5, FAM86B1, PPP1R18, JMJD7, CRIP3, NAA50, TMEM47, TAF2, SNX14, CPO, MSRB2, MRGPRX3, TTPA, PSMD1, MYOC, AIRIM, COL17A1, CTPS1, CCNA1, SMDT1, NOTCH3, TENT4A, PRR15L, IGSF3, MARK2, ECT2, FCAMR, GLT8D1, WDR74, ABCB1, PIGK, TTC1, MVP, LCE3D, ADAM22, CEACAM19, SERPINB7, RALGDS, ZNF69, PRR13, KHDC1L, PXK, MFAP5, ZNF611, SPRR2D, C20orf96, EPGN, SOX2, TBCCD1, SLC10A5, OVGP1, KMT5A, NSMCE1, KLF14, IVL, CYFIP2, CRELD1, OGG1, LCE3E, ATG7, RPL7L1, KIF9, LRRC38, CD44, FAM78B, OPA1, ZMYND19, NUBP1, GAL, IL38, TMEM131L, ESCO1, DZANK1, DISP1, ZW10, MYO10, TMEM243, CCDC40, AP4B1, CDCA4, ELOVL4, NKX2-5, BLOC1S5, COL5A3, TMA16, NOL4L, MLH1, DNAH7, HYCC1, ULK4, ACSM1, NRIP3, ZNF214, MAPKAPK3, ALYREF, SCAMP4, MAP6D1, BLOC1S1, CAP2, NDUFA3, OCLN, NRBP1, DYNC2LI1, FSAF1, DZIP3, ZBED4, TMEM139, FAM47E-STBD1, PCSK1, MTFR1L, CCT7, ENO1, SUMF1, RNF8, GSDMA, DALRD3, RPL15, IDUA, TRIM16, KLK14, PRR20G, ADAMTS20, SLC17A7, CEACAM8, DNAJB5, XG, GRK7, ZYX, SPMAP2, ISCU, BNIPL, CSF3, TRA2B, GOLGA2, NOC2L, CCDC171, ACP7, TMEM132A, FGFBP1, MRPS25, MFSD8, YARS2, KLC4, CPNE9, FOXE1, CBX2, QTGAL, DELE1, CSAG2, KANSL1L, PTER, CMAS, GLB1L, SMNDC1, UCK2, STK3, VWA5A, SLC27A2, ADH7, RYR1, MPHOSPH10, GPR158, ZNF432, ERVMER34-1, CHRNA9, MSH6, SPRR1A, PLAC1, RBKS, KPNA1, PCDHGC5, PLXNA1, DNAAF4, PNPO, PNLIPRP3, FKBP4, CYTL1, PRKAB2, TNNT2, PEX11G, RPS6KB2, EIF2B5, HSD17B4, SMIM22, MAP3K20, ENTREP3, FAM185A, SLC26A8, ICA1, HBA1, IRAK1, KRT7, AKAP5, KLHDC9, PPM1F, FOXP1, TK2, TADA2B, STPG1, TRIM31, DDRGK1, DUSP14, TDRD3, MYRF, PALM3, DHX58, IL36G, TOMM20L, RGS20, AK9, PRUNE2, WFDC1, PRMT5, DSC2, KRT8, FAM131A, TRIT1, GLRX, ZNF175, SNX2, LRRC31, CAPNS2, KATNA1, GCC2, BORCS7, TMEM175, CFAP410, ETF1, ATP11B, TPK1, ACSM3, CRYL1, SMCO1, CWC22, RNASE10, CEBPZ, GPATCH4, TCF20, MTIF3, KCNJ3, ZNF709, SPRR2F, NRL, KCTD14, SPATA12, DPCD, NPDC1, CHPT1, SOHLH1, RGSL1, NTN4, ABHD14B, SACK1B, WDFY2, FETUB, TRDN, SH3PXD2A, TINCR, TXNIP, EHBP1, TM4SF19, C22orf23, NUCLEOLIN, GAS2, YWHAQ, WFDC12, CNBP, TLR3, IL36RN, STX3, TMEM220, PARP8, MED30, SAR1B, KRT74, RPGRIP1L, MTERF3, GSDMC, DHRS12, GNAQ, GBP2, NDUFA13, ZFP2, PIK3CA, EFNA3, GKAP1, ZNF852, RASSF7, DLX1, CIMAP2, SENP2, BTD, ARHGAP26, FRMPD2, HMCES, C4B, TRIM38, RALGPS1, CDH6, ACAT2, PDGFD, SEMA3B, RIOK1, PRR14L, SNAPC1, ACY3, CATSPERQ, SOWAHA, AKTIP, DSC3, RNMT, LYAR, ZFYVE9, LDLR, GPR19, STXBP4, SDR9C7, NRBF2, HGD, ARHGAP1, DDX1, SVIP, APOBEC3B, PNPLA1, ZNF844, MPC1, CAVIN4, RBPMS, OCEL1, ATXN7L3, ZCWPW1, TXN, SAMD8, CCDC107, SLC5A9, SLC7A5, ABI1, FNBP1L, GID8, TIMM8A, GLB1, FDX2, FZD4, CCDC200, HRCT1, KLK7, TGM3, AQP6, YWHAZ, NEB, ZBTB46, ARSI, PARP3, PC, CGGBP1, TP53AIP1, SPINDOC, RFC4, LZTFL1, CCDC138, CMKLR2, ADAM17, DNAJC15, ADCY3, GNB1L, RANGRF, ZNF691, CNDP2, ZNF44, SQLE, USP32, LACTB2, CCDC122, RPP40, LAMC2, GDF15, GPC1, NOS1, GALM, COXFA4L2, PKDCC, INCA1, MAPK12, OSBPL7, DRC10, TMEM185B, NRARP, BCL2L1, QTRT2, RCE1, OCIAD2, PIERCE2, IL36B, S100A12, PUS7, BCL11B, PFDN1, KNSTRN, EGFR, G6PC3, WDR53, CTDSPL, LOXL2, TRAPPC13, SAP18, MMAA, GPR50, VCF2, DHCR7, ZNF114, CCDC30, GTPBP8, SLC22A23, PERP, TCHH, TSPAN33, MIEN1, B4GALT2, ALDH5A1, NR2F2, SLC16A1, MFSD2B, AMER1, FUBP3, SRR, ITPRID2, PSMD7, FMO4, PRDM1, FOXJ1, CYP20A1, GABARAPL2, PTDSS1, UGT1A7, TACC2, GEMIN8, SKAP1, AREG, TET3, RRS1, LIMK2, BCO1, TOP1MT, TP73, DHX36, KIAA0930, ACTR8, CRBN, BCL2L15, ME3, S100A13, HPD, IL11, DNAI4, RNF26, IGSF9, YEATS2, UBE2T, ASB12, CLDN9, TNFRSF14, REPIN1, MGAT4A, IL40, RRP12, WNT3A, SPRR1B, RALB, TMEM219, PEDS1, RIPPLY2, CEP72, EXOC3, MAP3K9, TSLP, SNRPD3, CUBN, DRC3, PARD6B, C1orf74, HAPSTR1, CCDC158, RIOX2, NOX1, TADA3, COL13A1, SET, EMC3, CLCA2, SNCB, EMP1, CNTN1, BTN3A2, MED6, PDCD10, BKGD, FARP2, ARC, SLC44A3, DDAH2, NCAPH, NOP56, ZNF808, CACFD1, ABCC5, CLRN3, TCAIM, G2E3, SCMH1, KLF2, JADE1, TST, RBFOX2, IQSEC1, KLK8, GPR108, NPSR1, SH3PXD2B, PIH1D2, JAGN1, LRP8, XRCC2, SELE, BBIP1, HAVCR1, KANK3, WDR48, ETFBKMT, C1QTNF3, EPOR, PIERCE1, SPRR4, TIGAR, CARF, CDK20, TTBK1, OTUB1, ZNF76, VDAC2, PHF20L1, EIF4G1, VCF1, CSNK1A1, RGL3, CALML3, COQ7, CPSF2, RASSF6, DSCC1, CREBRF, HCAR2, CMSS1, SPNS3, HAP1, ZFHX2, TRMT5, FANCE, XPC, HS3ST3A1, DSC1, IFI16, PWP1, CBX7, SBSN, RBPMS2, FCHO2, NOP16, PLEKHA6, GSC, LRRC27, PYDC1, DNAJB11, PUF60, SRP68, EXOSC2, CALB2, ATPAF1, REPS1, KRT37, WNT10B, NTF4, NOP14, PNPLA3, CDHR1, ANKRD24, TYRO3, DDIAS, ZNF799, PHF24, SLC39A13, MIEF1, B4GALNT3, TMCC1, FRRS1, ADAM23, KPRP, LHPP, WNT9A, MINDY1, ZNF763, CEP19, ZIC1, PIR, IGFL3, SLCO1B1, PHLDA1, IQCK, RAB7A, TPRG1, VCP, MYCL, MAFA, PSMD11, MAGEA11, OXGR1, TTC4, CHIC2, MMP24OS, SNPH, RPF2, C9orf50, METTL9, NDFIP1, MMP15, TLE3, NOSTRIN, ZP3, ADAMTS17, PLA2G15, TRNT1, SPINK5, ICE1, GINS4, DLK2, PITPNB, SERPINA5, POPDC2, HIC2, CABLES1, BFSP1, GPR176, HIGD2A, ACTR3C, ERO1A, SLC25A5, ALDOB, POLK, MRTO4, VWA5B1, TRAPPC2, ZNF197, FTSJ1, DENR, ABHD15, MFHAS1, NEIL3, GPD1, SEPSECS, KLF7, ZNHIT1, IGLON5, PLAU, NICN1, RUVBL1, DNAAF11, TMPRSS11E, ADCYAP1R1, ANKRD62, CLDN20, TCEA3, UMPS, ENTR1, DRC12, CDCA5, ARSD, GTF3C4, TTLL12, TFRC, CYB5D2, MGRN1, EPB41L1, RNF168, GABRQ, FAM43A, PAK2, TBX18, CELSR1, ZNF33A, CLDN4, AKR1B10, NPRL2, ERLIN1, VANGL2, FERMT1, DBF4, DUSP23, DSG1, CMC1, ELP6, FSCN1, CXCL16, GJB1, ZNF596, DDAH1, COLQ, SORT1, CDC25B, SLC67A1, RAB9B, ZNF563, PLA2G12A, TMEM132E, CLEC4F, TMEM45A, GJB2, LIAT1, ELL2, UBA3, NDEL1, TUBA1C, DLX5, PIGX, MACC1, MPPED1, KDM8, SOCS7, FOXM1, DCUN1D5, CIP2A, SESN2, PAX1, TBC1D5, RORC, KLC3, HEMK1, KRT15, ALKBH7, CRYBG3, SHROOM3, RGMA, DPF1, VPS11, CAND1, CNGB1, KRT71, CACNA1D, ARL6IP5, ZRANB1, NDE1, KCTD6, UROD, TMEM143, STS, SENP5, STK36, DYNLT4, MRPL51, GJB6, TBC1D10A, TRAF3, DLX2, CDH13, C4A, PGLYRP4, RECQL, AMY2B, REPS2, SLC2A11, MROH8, DENND2D, CKAP5, KCNK2, CISD3, BCLAF3, CADPS2, AQP7, AGFG2, MYO6, BDH2, ESRRG, BOP1, PRICKLE4, MAGIX, KRT18, VRK3, TSR1, CCDC160, RNASET2, TDG, MORC2, LASP1, SYNCRIP, HYKK, HECA, HMGCR, SLC6A12, TRIM13, CHEK2, PECR, FAM161B, SLC20A2, GMPS, FAM86B2, ZNF302, CCDC71, CCDC157, PCGF2, MEFV, P4HTM, ANXA4, IL1R2, NME9, ERBB2, PCBD1, EPM2AIP1, EXOSC4, TENM4, TUSC2, SNRPD1, C8orf76, SACK1D, GNAI2, POP1, ANO10, MSANTD3, DUSP15, PPFIA4, OMA1, EIF4H, KLK12, EIF4A3, SPRR2G, PSMD2, SORBS2, NRG2, NR5A1, HMGA1, FAS, GPR45, AKAP7, HK2, PMP2, GORASP1, CACNB2, CRYZ, LRRC8E, LRMDA, GM2A, ATAD3C, RBM47, ADORA1, ITGA5, GALNT6, MKRN3, SLC38A11, XPO5, PRDM13, TMCO4, PPAT, CLN3, CFAP184, CCDC13, THUMPD1, PRRT3, ELF3, GPR39, KIF3C, TTC38, LIPK, HS6ST1, AGO2, CFAP251, ASAP1, LASP1NB, B4GALNT4, INTS13, RUNDC3B, RCOR1, UBQLNL, AR, SACK1G, POLR1G, ALDH2, ZNF141, CCDC125, GTF2H3, FMC1, NPY1R, ACOT4, DOCK8, KRT31, POLR3G, ERLN, LRP2BP, RILP, KLHDC1, SDSL, FHIT, UBXN10, SLC30A2, ASB1, CCR9, OTOP3, PITX3, SNAI2, ELP1, NUDT1, ARL4D, CCT4, FOLR3, ECHS1, ADGRF1, GBX2, PPP2R1B, NXN, PTPN2, HSD3B7, PFDN2, F2RL2, CFAP99, LMAN2, GSTK1, KPNA4, PIGV, CD109, GABRA3, MUC3A, NIP7, SLC18A3, CD9, KCTD5, CHST2, SPRR2B, SARM1, BUB1, PLA2R1, ARRDC2, ALDH3B2, NAGLU, CCNH, OLFM2, KDM3A, TSPAN1, SELENOK, NSUN2, PCCA, MTCL2, PBLD, HBEGF, PSMB10, WASF2, POU1F1, FIG4, USP14, SERPINA11, PDAP1, TGFB1, GPA33, TEX10, PDK2, TTLL9, PDSS2, APOBEC3A, SOWAHC, PPIAL4G, KLHDC7A, IL17RB, NUDCD1, TEX19, DCAF13, RAB19, ESRP1, KGD4, COMMD6, C12orf56, CEP126, ARHGAP19, ZNF888, SHISAL1, DAPL1, MTMR10, TRMT10C, CYP4A11, DNAJC28, COTL1, CCDC159, RAF1, CCT5, UFD1, ARL17A, N4BP2L1, FBXO45, RBCK1, C4orf33, JAG1, MAGEA6, C10orf143, CD151, STAT5B

Column: DataSheet2.XLSX-Sheet4_Methylated_genes-Current_smoker_vs_former_smoker
Caption: Click here for additional data file
Genes (1598): MAPKBP1, MT1A, DENND5A, FETUB, DCAF8, CRMP1, STOML2, TUBD1, NRBP2, TMEM259, PRKRA, FADS2, HNRNPD, PLEKHG4, MSGN1, PRDM11, PDE7B, PRB4, GRAMD1C, RAB40A, GOLPH3, ATP11C, EIF5A, ARHGAP42, HAO2, DIS3L2, RBBP5, WDR46, RIGI, CYFIP1, FAM174C, INTS1, PKN1, YEATS2, CCNG2, PELI3, ADO, ASCL5, PGAP3, PPCS, OR2T5, MREG, UBE2R2, DPP4, MXD3, EXD1, CABIN1, ZNF114, GANC, CYP2A13, SEMA4A, DSE, AIDA, MEAK7, IGFBP6, ZNF568, VSNL1, ARMCX3, CCDC86, HCAR2, RNF225, OR4B1, PRORP, MFSD8, OR13D1, USP2, MYO3A, LRRK2, KRT72, KHDC3L, ELP4, DNASE1L3, TPBG, DAPP1, COLGALT1, SETBP1, JRK, SPMIP3, ENTPD5, TATDN3, CPA3, SMC6, CMIP, MAP2K6, CASTOR1, SPDYE3, DUSP4, SHKBP1, ARMC7, FAM89B, HOPX, FEZF1, MNMIP1, RPL37A, TTPA, DNAJA4, OXER1, ZFP64, ACAD11, MUC3A, CTF1, RAB4A, CLRN2, GALC, SPATA46, TCL1A, GPR171, SDHB, SNAPC4, TCF4, BPIFA2, ZNRF3, VAMP5, NEK11, MAP1LC3B2, VSTM2L, CHODL, CDC14C, TAGLN, FYB2, SHROOM1, LY6K, EBPL, JOSD2, ARPC4-TTLL3, DENND11, SBNO1, SLC29A2, LDLRAP1, HP, ZBED3, KIF12, DYNLL1, DDX24, NDUFS2, CIART, ZMYND8, OR2A1, ANGEL1, DTD2, OR1J4, PPP1R2, ACYP2, MCM10, PRR14, ZFP92, PCTP, ARSB, OR10G4, MAP2, FASTKD4, CYP1B1, MKNK1, DNAJA3, NCSTN, APLP2, CDKN2B, TGM4, OTC, CAV2, HAVCR1, MAML1, SS18, PDE4DIP, ARHGAP40, SENP8, S100A4, ACTN3, TMPRSS11D, RPL37, PLSCR5, UCHL5, GLRX, MAD1L1, OR5K3, FER, KDM4B, JAG1, TOE1, IRX2, CCDC71, PRKAA2, ASB6, VPS11, EXOG, PROP1, B4GALT5, PARP10, INSC, SPEN, H2AC17, PLG, SH2D1A, ZNF804B, TFB1M, UFD1, DKK3, ZMAT5, CHMP4B, CERS3, NKX2-8, TFIP11, PDCD5, FCGBP, AGBL2, DSCC1, CCN2, DCAF15, HCRT, LCE2A, PPP1R18, SMAD3, CDKN3, SPRR2A, GABRA4, C19orf53, CBX3, GRIK2, DUS1L, HCAR1, OR10G9, FCHO2, MACROH2A1, BORCS5, HAUS5, CD109, CA8, MAPRE3, DCST1, ABL2, CHST4, C8orf82, USP31, ZHX2, HS3ST3B1, IFT38, COL14A1, SNTA1, BAIAP2L1, TEX28, PPP2R2C, LRRC14, VPS28, ATAD3C, MPEG1, CLTC, PARD6G, NOLC1, PLA2G3, SYNGR1, CACNG1, TGM1, SLC38A9, PAN2, RNF26, VPS37A, CAMK2G, NRP1, DGKA, TREML1, OR10A4, SMG5, TP53, AQP5, SKIC8, AVPR1A, CLDN25, TMTC3, IP6K2, TOMM22, ZNF335, PLD3, LRSAM1, CHCHD10, TUSC2, CEL, SP8, MICALL1, ZBTB17, CAP2, MLYCD, SHOC1, CAPN12, DHCR7, ELOVL4, PPARGC1B, BPIFA3, PFDN5, SRSF10, BAAT, NFX1, ELP3, DNM3, CCDC158, TCP11L1, CD44, H2AC19, EEF1B2, F2R, HEATR5A, NBEAL2, CFHR2, JPH1, KRT6B, ABAT, TRAF7, TXNRD2, UGT2B10, ZSCAN16, PLEKHH3, ASCC1, IGSF9, CXXC5, SORCS1, RACK1, KLHL17, WHRN, KCNH4, EIF2AK2, SNX6, SLC24A3, MPLKIP, TNFSF15, NOP58, GET3, GLRX5, TRIM29, OR6F1, FAM25A, ACER1, FAM120AOS, PDCD2L, ENTPD6, TMEM181, LASP1, HNRNPAB, MYORG, GBP6, CERS6, SMCP, RCE1, CCN1, RANBP3, CSTA, CTNS, PTPRU, FBXO16, ZFP1, PPARA, TBX6, S100A14, C9orf43, GNA11, AVL9, TLE2, SMURF2, COASY, SHOX2, PKMYT1, PMEL, TRMO, TTYH2, C6orf120, NUDT16, IFITM1, CYSRT1, CPAMD8, FABP9, HSPA8, PTPN2, FREM2, SOBP, SPPL2A, TUBA4A, DNAAF4, INIP, POM121L12, ZCCHC8, PEX39, TFDP2, KIF3B, ZFP41, FNDC10, ZAR1, CIBAR1, CDC27, H2AC8, LARP4, RIMS3, PUS10, PIWIL4, GPR135, COPG1, PTBP3, GPR62, PLA2G10, FBXL8, TRIM54, USP40, TMEM116, AJM1, TCERG1, ZNF775, PIK3R1, FZD10, ZNF225, CDK3, CHAC2, FAM110A, SERPINH1, FBXL6, NEUROG2, PF4, ZBED6, ZSCAN5A, HGD, VSTM1, IZUMO4, IVL, NINJ1, NECTIN1, BMP5, SLC7A5, PIWIL1, IDNK, PRB1, DNMBP, SLC16A10, SLIT2, ARFRP1, ZNF414, PRNP, TPRKB, OARD1, CBR3, CACNB4, VAC14, AOX1, CCDC137, TUBB1, CXCL8, CTNNA1, C1QTNF5, OR14A16, SNN, NENF, ZNF665, KRTAP19-7, ADAMTSL3, MARVELD1, SVEP1, GARNL3, COXFA4L2, IFI16, ZNF888, PGCKA1, LPIN2, KRTAP22-2, DGKZ, PIGM, STAP1, HPCAL4, HOXA10, B3GALT6, GAS1, TRIM35, QDPR, EPS8L1, ACTL7B, ZBTB7A, FAHD2A, LGALSL, TBC1D24, TMEM87B, SPRR2G, SNRK, BAMBI, BMAL2, AURKB, HDAC5, MSL2, VGLL4, SLC25A18, AUNIP, MAP3K4, ZNF43, KRT16, LCE2B, MPHOSPH6, ANTXR1, CCN6, GSC2, IGF2BP3, TLN1, FBXL19, FOXL1, CHADL, C11orf96, PSG9, FZD7, XPNPEP2, PPIP5K1, DDA1, PPTC7, EPN2, ARHGEF4, BPIFA1, DCANP1, SVOP, S1PR3, BAIAP2L2, TFAP2A, BAIAP3, TMEM134, SCG5, PRAM1, CADPS2, ZDHHC3, GYPB, FZD8, LCE3A, R3HDM2, DNASE1L2, ANKRD18B, CNBP, TTC3, LATS1, GPR63, ECM1, SLC6A15, KRTAP10-6, GLYATL3, NIPSNAP3B, CCDC51, ANGPTL3, KRT84, CCL2, ZNF658, ZNF317, RPS6KA5, KCTD21, CPA5, JAM2, SELENOK, GRAMD1A, APC, RGR, PPP3CB, TRPV2, ENPP4, EAF1, OGDH, FUOM, NBR1, DEFB108B, SPRY4, PLIN2, BCL2L10, ASXL1, FABP5, ANP32E, RPL30, SMIM20, CENPN, SPOCD1, MTO1, HECW2, KLHDC2, CLDN17, TLK2, MYBPHL, SH3BP1, TESC, LPA, CACUL1, NAT10, H3-3A, ADRM1, H3C12, SDC1, C3orf49, WFDC8, NDUFB5, FRMD7, ADAMTS7, EIF5A2, CCDC18, CTRC, RERG, ANKLE1, PTPN3, RELN, CKB, FLVCR2, SGCD, ADAM8, ZNF628, KRTAP5-2, UTP11, ARL4D, RBP2, SLC38A6, SYNGAP1, RMND1, H2AC11, NRL, ZBTB45, KRT24, ZSWIM7, ACTC1, TES, ZSCAN25, DNPEP, ADAMTS19, AKIRIN2, SERPINA5, TMEM127, GAL3ST2, ST14, RAB8A, ADA, RUSC1, IQCK, ANO1, BRMS1, CYYR1, SFTA2, ATF1, STX7, DEFB104B, GAS2L1, ZC2HC1C, ANTKMT, DSC3, HPS6, MPZL1, RWDD2B, MYH15, PAIP1, TIGD2, IER2, TBP, FUCA2, ACTBL2, NOS1, ZNF708, H4C9, LY6G5C, KCNU1, WDR62, ABCG8, CILK1, TIMM13, FHL3, LDB3, CLDN16, DEDD2, SPATA19, MINPP1, KRTAP4-11, RFX2, TPM4, DNM2, KRT77, GADD45GIP1, UBXN11, RALGAPA2, CFAP263, CDH11, ZNF638, AVP, EML2, MFGE8, DENND10, LYZL1, VWA1, FZD6, PLS1, DAO, CELF6, NOX1, PROM2, SPRR3, LMOD3, COL28A1, COL25A1, LCE2D, FMR1, MYCBPAP, CDC42EP1, ORC4, DCN, PLEKHH2, LCN2, FBXL13, NUBP1, FGF6, KCNAB3, ARHGAP8, SPNS2, DHRS7B, RNF11, RAB27B, AGAP5, OR5K2, EIF3L, H4C2, COL7A1, ASCC2, BLID, DRC9, BOLA2B, THSD4, MZT2B, HMGCR, HPF1, C18orf21, SLC3A2, ZNF875, SYT7, KIFC2, SLC15A3, DEFA6, PITX1, DOCK8, GNAL, TMEM234, NEDD4, HDGF, PCDHB3, FBXO10, NUDT8, DNAJB2, PLCE1, HTR1B, ATOX1, OR13C4, ZNF730, MAP4K3, KDM4A, DUSP10, ITGA3, S100A2, IQCJ, ZMIZ1, RASIP1, ECT2L, CEP19, GBA3, LTF, RRM2, MRPL33, CASKIN1, GJB5, KRT5, DYSF, CYB5B, COXFA4L3, RGS12, SPATS2, OR5AK2, UTP18, CCT6B, SFTPA2, VILL, KRT75, TEFM, BGLAP, BPGM, MVB12A, FRMPD4, KREMEN1, CBY2, MGST1, SNCA, MYL10, PREX1, SNPH, FAM177A1, OR6C70, FER1L5, ZSCAN31, HP1BP3, TBKBP1, ZNF358, IFT122, CYSLTR1, PKIG, ENTPD7, BRAP, NDE1, P2RX6, USP20, DCPS, RPP25, SEPTIN10, LMAN2, TSR3, NPHP1, IL20, TMCO4, ADGRG3, GNS, BACE2, HROB, SEPHS1, HSD11B1L, CPEB1, ZNF83, CAPN8, CASP2, VEZF1, GJB2, CES1, MTCH1, XPO7, CPNE4, TFDP3, SERPINA6, SOX21, BEST3, PSG4, CCDC70, KPNA6, JPT1, LY6D, CCL27, EFS, ANKRD36C, CEACAM5, SLC20A2, SLC52A1, GOLGA7B, WRNIP1, PA2G4, ADISSP, ZNF341, HMCN2, TMEM222, TUBA3C, UQCRC1, DOCK9, TAGLN2, ACKR1, PROK2, KRT15, CSMD1, PPARG, MRPL44, UBXN6, YIF1A, NPEPL1, NHERF1, ZNF682, RDX, SUMO3, EDDM3B, TACSTD2, MRPL57, PSMG3, MRAP, MCUB, SNAI2, ZNF366, TSHZ3, EZH1, HSPB6, OTUD7A, POLR3E, SRD5A1, ADPRHL1, CARMIL3, S100A3, AK9, PRSS27, TENM2, KCMF1, LYLDT1, CTPS1, PLEKHA6, TRHDE, RLN1, UTP20, KIAA0319L, GABARAP, POLD4, SLC34A2, SLX4IP, CFAP53, C10orf120, KCTD18, PTK6, TMEM225, OR6X1, NRARP, CUEDC1, ATF7IP, FBLN1, DSG3, TCAF2, WDR33, KCNJ16, MARK1, PTPRK, KRTAP19-3, CMTM8, MROH6, RAB1B, SMAD1, KRT14, CDKL2, CARD10, TRO, N4BP2L2, PLPP1, UNC13B, EXOC1, USP50, ATP13A3, CFAP70, NTMT1, B4GAT1, AP4B1, ZNF384, TUFT1, GTF2H3, CAMK4, PLEKHO1, EEF1AKMT1, CALML3, E4F1, CACNA1D, NPBWR1, OTOL1, AP3S2, GTF3C2, CDC42SE2, PPFIA2, PDE8A, LAMA3, GARIN5B, CD70, CCDC124, CDC42EP5, BCKDK, CFAP157, SPATS2L, HNRNPU, RTL9, ITPK1, CNGA3, DSC2, IL1RN, TACR3, RCC1, SMPD1, LCE3C, TINCR, STK32C, WWC3, PKDREJ, SPTBN1, ILKAP, DNAAF8, CHD3, ACP7, NFKB2, ZNF790, LCE6A, SELENBP1, SOS2, PMP2, ACP5, ARL4C, ABCA1, BBX, CD81, TTC22, SLC4A2, MYH10, HSD17B1, CCDC93, XRCC6, OR2T29, RFX1, H2BC9, DTL, KLF4, NDUFAF2, LRRC57, NDUFB7, LCMT1, RBP5, TNKS2, CFAP20, BST1, KLK14, P4HA2, SYNGR3, RBX1, STRN, ATP5MGL, SLC16A12, CELA1, SPDYE5, C10orf67, ILF2, DVL3, C3orf70, H2BC3, UBR2, MORN5, HSF1, TRAPPC10, JMJD8, YPEL5, AGK, NSG2, G0S2, CSNK1A1, CSTF1, RUFY1, KHSRP, ZDBF2, NSD1, ATP2A3, NCKAP5, NPM3, KCNMB2, SIGLEC5, MIA2, KRT6A, RAC3, TMEM71, ADAM28, TJP3, SNRNP25, NQO1, CIDEA, TMEM214, FNBP4, KIAA1328, CHST3, KSR1, EDC4, C1QTNF7, NR2F6, MIB2, TANGO6, IDH3B, RASSF3, KRTAP19-2, SLC7A8, H3C2, RAD51AP1, TMEM216, MIA, SACK1G, CRB1, TLR2, ORC5, TST, METTL2B, DLG5, TRABD, RAB3D, TTF2, FRMD4B, NTPCR, REV3L, SERPINB7, SRM, PSG6, RMI2, TNS4, ANO8, TRIM22, ACAP3, OR1E1, SETX, DRC8, ZC3H11A, GJA1, KIAA0513, CDC50A, FBXW9, PDIA5, PSMC1, PHAF1, PSG1, SACK1F, ACAP1, IGLL5, MAP3K12, CYP2C19, TMEM191C, XRRA1, VCX, LRRC45, CYSTM1, FGF1, UBIAD1, GPR15LG, BICDL2, PANO1, NDST1, SNRPA, KLHL36, DLX3, TM7SF3, RPL39L, HLA-DMA, ITIH4, ARID1B, MSH4, HPCA, SH3RF2, FAM76B, PHYH, SP1, ACOX2, MAPK7, SLC2A12, VPS9D1, NDUFAF8, OR5K1, TAF1L, NRIP3, RNF187, ARF6, NLGN4X, CUTA, GRN, DSC1, ZNF441, FLACC1, POLR1E, ITGA5, MICAL1, CDC26, SLC22A23, CD14, LDHB, FAM174A, CDCA8, ZNF300, NAPSA, SH3YL1, CASS4, FABP7, XG, RALA, H3-4, HSD17B13, TMED5, XAB2, CARMIL2, CAP1, TRAM1, PIDD1, PTPRZ1, REV1, DUS3L, SACK1C, PAK6, ADH5, IL25, OR10H5, CATSPER3, SPRR2D, PIK3CA, PRAMEF18, IL23A, ZC3HAV1L, ROPN1L, HSPA6, RNF32, GCH1, PABPC5, GPATCH3, DIP2B, PLPPR2, CRNKL1, MPI, MGAT1, TBX5, VASH2, ZNF813, SLC7A6, ADCY6, GSTO1, PCYOX1L, ROGDI, APRT, DDIT4, BCAP29, ATP6V0C, MYEOV, SLC25A39, TSKU, GTF2E1, CYTH2, CIC, APEX1, FZD2, ACIN1, LUZP1, TTC21A, CXCL17, MORN2, CAPN13, HMGB2, NCAPD2, EPCIP, PLCH2, CERS1, GOPC, SDSL, FA2H, TNFRSF21, CDS1, PSME4, UAP1, ELAC1, IDH3A, DNAJB1, COIL, MPC2, IRGM, TEX2, SERPINB11, PAK1, PNPLA1, CDC42EP3, U2AF2, PRPSAP1, LZTS1, OTOGL, XCL2, MT1M, TSPAN18, ADSL, TM4SF20, EFTUD2, ACTR3, SUGCT, BRAT1, PLEK2, HEPN1, ORC1, SV2A, PLPP2, ALDH7A1, ZFP82, ACTL6B, IFT140, TGFB1I1, MET, SOX7, TMEM109, CCDC200, CNTF, SNX10, MINK1, SLC22A1, MCRIP1, PRDX5, ARRDC2, BIRC3, C5orf52, DMRTC1B, SLC36A4, CCR4, LLGL1, SLIT3, NPRL2, MSMP, NUDT7, CNN3, SH2D4B, POR, PYCARD, SNRPD3, VDAC2, CHML, PANX1, RIPK4, TRIP11, RFLNB, RTKN, PER1, PAF1, CA5A, FAT2, ALOX15, SPSB1, TGFBI, NSD3, ZC3H7B, ARL6IP1, PKP1, PLD1, NEURL4, FLYWCH1, GBP3, SHISA2, PRB3, RAB40B, ZDHHC23, MAP3K20, CYP4F3, CHST2, SCRG1, PARP9, ERAP1, GALNT7, DNAJC22, GNB5, ZNF436, MAX, VOPP1, ABCA13, TRIP4, MT2A, NIPAL3, ARHGAP1, NIPSNAP2, CPT1C, MOGAT2, M1AP, ESYT3, PKP3, FASTK, TRPV5, AADAC, ACTRT3, PCDHB15, OR6T1, PIBF1, PSAPL1, SEC23IP, KRT17, LRRC26, ZNF738, EFHD1, SMU1, PTHLH, NAA20, GZMB, RAX2, HNRNPH1, MGA, CYSLTR2, RASSF1, MAFB, CORO1C, CHRNA2, SOWAHC, SLC46A3, LRCH3, ATF6, SLC41A3, PITX3, GPR87, KANSL3, ZNF594, KCNK7, FAM181A, ETV4, SLC11A2, ATOH1, PEDS1-UBE2V1, ATL2, GTSF1L, ANXA8L1, HOXD11, TMEM176A, ALDH3A2, EDRF1, SBK1, MTMR9, TMEM101, TENM3, HMG20B, ZNF668, RPS24, NR1H2, BANF2, MEIS1, SLC17A4, PNPLA4, MAP3K21, GPR161, WNT2B, DNAAF10, KLF14, DEFB104A, REX1BD, GPC2, KLHL25, DTX3, GPAA1, TAF7L, SACK1H, RNLS, OST4, EPAS1, GNB4, ZNF765, CFAP251, HCN4, HTRA4, ABCA2, DNA2, INSM2, CCDC9, BMERB1, KRT73, HSPA1A, ZNF415, SLC1A4, ISG20L2, SLC51B, TCTN3, MLPH, PSMD7, DPH1, FGFR3, COL4A2, LRRC37A3, ATP10D, RAP2B, TTC9B, OCLN, GNAO1, RSPH10B, GPN1, SLC25A20, PLCB1, TXLNB, TNFSF11, ARHGEF19, GRB10, LSM4, ZNF496, CTNNA2, CD180, ATP2C1, OR1J2, MAP1LC3B, IRF8, HECTD1, FAXDC2, B3GNT9, CRYAA, QPCTL, PHLPP1, H3C8, HS6ST1, NLRX1, NDUFB10, OPN1SW, ZNF354B, ZNF630, ALDH3A1, MPDU1, POMT1, PSPH, STKLD1, POU3F1, TFRC, TMEM45A, MRPL22, ZNF518A, PLEK, ZSCAN29, TCTA, IFT81, ZNF697, CTC1, ARPC5L, GATA6, NR2F2, ERCC4, REXO2, ZIK1, PDHA2, TRRAP, UHRF2, FCGR2B, INTS9, CELSR3, GSR, SUN5, RAD51D, GGN, MBNL1, AMDHD1, MICALL2, ZSCAN22, TNFAIP1, HDGFL3, ACER3, REC114, GMFB, ADAMTSL1, DIO3, USP30, PSMG1, GALNTL6, CEP85, BAG5, CCDC159, LRRC9, THSD7B, DUT, PAQR5, MCIDAS, SLC25A16, SUCLA2, LDHAL6A, DDT, UPF2, EIF4E2, MAGEA6, FAM110C, FLG, KRT38, CLCN3, HECTD4, FBXL5, CELA2A, TSPY10, TANC2, SRCIN1, KHDC1, CD3G, KRTCAP3, STAT1, CDIP1, SNF8, MED10, PCBP1, PITHD1, PHF13, ABRAXAS1, PIAS1, NOX3, CIDEB, GCDH, CALHM3, SPMAP2, PRR23D1, MATCAP1, FOXRED1, RNF135, TMC7, H1-1, YBX3, TMEM54, FBXO11, PIWIL3, IGSF8, SHANK2, FZD5, PLA2G6, SERPINB12, CDCA2, PKD1, DCUN1D4, HPS3, PPP1R12C, CATSPERB, ESR2, FAT1, PTTG1, MEIOSIN, SOWAHA, CPNE6, XRCC3, YWHAH, RTN3, CRPPA, DAPK1, HNRNPLL, TMEM52, RAMAC, TNFRSF11B, NR1D1, SF3B4, ANGPTL7, GCSAM, APBB1IP, LOX, TJAP1, TBK1, INTS7, TMA16
